Paper: PMC5865949
Source: Rummagene, which extracts columns of genes from supplementary tables. Genes are given as human symbols even where the study used another organism, and not in the table's order.

Column: mmr-17-04-4899.nxml--Unnamed_0
Caption: All the forward and reverse primers were synthesized by Invitrogen; Thermo Fisher Scientific, Inc. (**Table I**)  Sequences of primersGene nameVEGFR1VEGFR2VEGFR3VEGFEGFEp-CAMTAFβ-actin
Genes (5): KDR FLT4 EGF VEGFA FLT1
